Source: Rummagene, which extracts columns of genes from supplementary tables. Genes are given as human symbols even where the study used another organism, and not in the table's order.

Genes (371): ABCC1, ACKR3, ACP5, ADA, ADAM8, ADAR, ADGRE1, ADM, ADORA2B, AGR2, AIF1, AK2, AKAP12, ALOX12, ALOX15, ALOX5AP, AMPD3, ANXA1, APBB1IP, APEX1, APOBEC1, AREG, ARG1, ARG2, ARHGDIB, ASF1B, ATF3, ATF4, ATP2A1, ATP2A2, AURKB, AZGP1, AZI2, B4GALT1, BASP1, BATF, BCL2L11, BCL6B, BDKRB1, BHLHE40, BIRC3, BIRC5, BTG1, BTG2, BUB1B, C1QA, C1QB, C3, C3AR1, C5AR1, CAPG, CARS1, CASP1, CCL11, CCL17, CCL19, CCL2, CCL20, CCL22, CCL4, CCL5, CCL7, CCL8, CCN1, CCNA2, CCNB1, CCNF, CCR1, CD14, CD33, CD37, CD44, CD48, CD52, CD53, CD68, CD72, CD80, CD83, CDC20, CDC6, CDKN1A, CDKN2D, CEBPB, CEBPD, CHI3L1, CHL1, CISH, CLDN4, CP, CSF1, CSF2RA, CSF3, CSF3R, CST7, CTPS1, CTSK, CTSS, CTSZ, CXCL1, CXCL10, CXCL13, CXCL2, CXCL5, CXCL9, CYP1B1, CYP7B1, DAXX, DCK, DDX21, DLL1, DOCK2, DOK2, DUSP16, EBI3, ECT2, EDAR, EGR1, EGR2, EHD1, EPHA2, EREG, ETF1, ETV6, EVI2A, F10, FABP5, FCER1G, FCGR2B, FGA, FGG, FGL2, FGR, FOS, FOSL1, FOSL2, FPGS, FPR1, FPR2, GADD45A, GADD45G, GATM, GBP1, GBP2, GCH1, GDF15, GEM, GMIP, GRINA, GSPT1, GSR, GUCA1A, GZMA, GZMB, H3-3B, HAL, HCK, HCLS1, HIF1A, HMGA1, HMOX1, HSPA1A, HSPA8, IDO1, IER2, IER3, IFI27, IFI30, IFI35, IFIT1, IFIT2, IFITM3, IFNAR2, IFRD1, IGSF6, IKBKE, IL12B, IL13, IL15, IL15RA, IL17RA, IL18RAP, IL1A, IL1B, IL1R2, IL1RN, IL4R, IL5, IL6, INHBB, IRF1, IRF4, IRF7, IRF9, ISG20, ITGAM, ITGAX, ITGB2, ITIH4, JAK2, JUNB, KIF20A, LAMA5, LAP3, LCN2, LCP1, LCP2, LGALS3, LGALS3BP, LGALS9, LGMN, LST1, LTF, LY86, LY96, MAFB, MAFF, MAFK, MAP3K8, MAPK13, MARCO, MAT1A, MBD1, MCM4, MELK, METTL1, MKI67, MMP12, MMP15, MMP8, MMP9, MUC4, MUC5AC, MX1, MX2, MYC, MYD88, NAMPT, NCF1, NCF2, NCF4, NEK6, NFE2L1, NFIL3, NFKB2, NFKBIB, NFKBIE, NHERF1, NINJ1, NOS2, NPAS2, OSMR, P2RY2, PFKFB3, PGLYRP1, PHLDA1, PIGR, PIK3CD, PIK3CG, PIM1, PLA2G7, PLAT, PLAUR, PLEC, PLSCR1, PML, PPP1R10, PRC1, PRDX5, PRKCD, PROCR, PSAP, PSAT1, PSMB10, PSMB8, PSMB9, PSME2, PSTPIP2, PTGER4, PTGES, PTGIR, PTGS2, PTPN2, PTPN23, PTPRC, PTX3, RAC2, RASD1, RBL1, RCAN1, REG3G, REL, RELB, RETNLB, RFC4, RGS1, RGS16, RGS4, RHOB, RRM2, S100A4, S100A8, S100A9, SAA2, SCAMP2, SDC4, SELE, SELL, SELP, SEMA4A, SEMA4D, SERPINE1, SFRP1, SGK1, SLA, SLC11A1, SLC16A3, SLC28A2, SLC2A1, SLC7A11, SLPI, SNX10, SOCS3, SOD2, SPHK1, SPI1, SPP1, SPRR2A, SQSTM1, SRM, STAT1, STAT2, SYK, TAP1, TAP2, TAPBP, TBK1, TCIRG1, TFF2, TFPI2, TGFBI, TGM2, TIMP1, TJP3, TK1, TLR2, TNF, TNFAIP2, TNFAIP3, TNFAIP6, TNFSF9, TOP2A, TPD52, TREM1, TREX1, TXNRD1, TYROBP, UBA7, UBD, UBE2C, UHRF1, UPP1, USP18, VARS2, VAV1, VCAM1, VNN1, WARS1, WSB1, ZAP70, ZFP36
Column: pone.0002596.s001.xls-Up-Gene
Caption: contains 383 genes and is available as supplementary data at the journal's website (Supporting **Dataset S1**)  Genes involved in the common up-regulated infection response(0.25 MB DOC)  Click here for additional data file

Genes (155): ACKR5, ACVRL1, ADCY8, ADGRL3, ADRB2, AJUBA, ALDH6A1, ANGPT1, APP, ARHGAP5, ARL3, BDNF, BMP4, BMX, BPGM, BPIFA1, CCKAR, CD81, CDH11, CDH5, CDKL2, CHN1, COL4A4, COX4I2, COX6A2, CRIM1, CSRP3, CYP2E1, CYP2S1, DAPK2, DDC, DGKG, DMD, DPEP1, DPP4, DUSP14, EFNA1, EFNA3, EFNB1, EFNB2, EIF4A2, ENG, EPHB4, EPHX1, EPHX2, ESRRG, FABP1, FABP3, FARP2, FBXO21, FGF1, FGF18, FGF7, FLT1, FMO1, FXYD1, FZD2, GFRA2, GMFB, GNMT, GRB7, GRIA1, GSTA3, GSTM1, GSTM2, GSTM3, GSTZ1, GUCY1A1, GUCY1B1, HEY1, HOXA5, HS3ST1, HSD11B1, ICAM2, ID1, IGFBP3, IMPA1, KDR, KIF3C, KLF9, LAMA3, LEPR, LPAR3, LTBP4, MAPT, MED6, MEIS1, MEOX2, MID2, MYBPC3, MYH6, MYL4, MYL7, MYO6, NDRG2, NDST1, NECTIN3, NEDD4, NFIB, NGEF, NHERF2, NOX4, NPR3, NRN1, OCLN, OGN, OTC, PDE3A, PDE9A, PGAM2, PGRMC1, PJA2, PKIA, PLOD2, PLPP1, PMP22, PON1, POR, PPP3CA, PRKAA2, PTGFR, RABAC1, RAPGEF4, RYR2, S100G, SALL2, SCHIP1, SCN7A, SCNN1B, SCNN1G, SDC2, SELENBP1, SEMA3E, SEMA6D, SLC22A7, SLC29A1, SNAI2, SPOCK2, ST3GAL3, STXBP1, SURF1, TIE1, TM7SF3, TNFRSF19, TNNI3, TNNT2, TTN, TXNIP, ULK2, VEGFD, VSNL1, VTN, WNT3A, XPC, YAP1
Column: pone.0002596.s002.xls-Down-Gene
Caption: listing of this subset is available as supplementary data at the journal's website (Supporting **Dataset S2**)  Genes involved in the common down-regulated infection response(0.12 MB XLS)  Click here for additional data file

Paper: PMC2442866
